Paper: PMC5524187
Source: Rummagene, which extracts columns of genes from supplementary tables. Genes are given as human symbols even where the study used another organism, and not in the table's order.

Column: NIHMS71525-supplement-Supplementary_Table_1.xls-Table_S1-Type
Caption: 4h and poly-adenylated RNA from biological triplicates was extracted and sequenced at high depth (**Supplementary Table 1**)
Genes (5): IRF1 STAT1 MYC CEBPB STAT6
